Source: Rummagene, which extracts columns of genes from supplementary tables. Genes are given as human symbols even where the study used another organism, and not in the table's order.

Genes (1534): AAR2, AASS, ABCA4, ABCA5, ABCA6, ABCA8, ABHD14B, ABHD17C, ABL1, ACAA2, ACADS, ACBD3, ACBD5, ACE, ACER2, ACKR3, ACOX3, ACSL4, ACTG1, ACTR6, ADAM9, ADD3, ADGRA3, ADGRF5, ADGRG6, ADGRL4, ADIPOR1, ADM, ADORA2A, ADPRM, ADSS1, AEBP1, AFAP1, AFMID, AGL, AGPAT5, AGPS, AIG1, AJUBA, AK1, AK3, AK4, AKAP12, AKR1A1, AKT1, AKT3, ALDH18A1, ALDH1A1, ALDH6A1, ALDH7A1, ALDOA, ALDOC, ALKBH5, ALPK3, AMOTL2, AMZ2, ANG, ANGPT2, ANGPTL4, ANKRD1, ANKRD37, ANKRD50, ANO6, ANO7, ANTXR1, ANTXR2, AP1B1, APBA2, APCDD1L, APEH, APLN, APLP2, APOC1, ARF4, ARFGAP3, ARFGEF3, ARHGAP18, ARHGAP24, ARHGAP28, ARHGAP29, ARHGDIB, ARHGEF10, ARHGEF25, ARHGEF28, ARHGEF37, ARHGEF9, ARID3A, ARL1, ARL5A, ARL5B, ARLN, ARMCX2, ARPC3, ARRDC2, ARRDC3, ARSG, ARSJ, ARVCF, ASB1, ASGR1, ASNS, ATAD1, ATF4, ATOH8, ATOSA, ATP5F1C, ATP5MC2, ATP5MK, ATP6V1A, ATP6V1G1, ATP7A, ATRAID, ATRN, ATXN7L3B, AXIN2, AXL, AZIN1, B4GALT2, BACE2, BACH1, BASP1, BCAR1, BCL10, BCL7A, BET1, BET1L, BEX3, BEX4, BHLHE40, BLCAP, BMP2, BMP4, BMS1, BNIP3, BNIP3L, BOK, BPGM, BRWD3, BTAF1, BTG3, BZW2, C11orf96, C12orf57, C17orf58, C18orf21, C19orf12, C1orf52, C20orf204, C2CD4B, C3orf18, C5orf63, C6orf141, C8orf58, CABLES1, CACHD1, CADM4, CALHM6, CALU, CAMK2N1, CAMSAP1, CAMTA1, CAP1, CAPZB, CARD16, CARD19, CARD8, CASD1, CASP9, CAVIN2, CAVIN4, CBFB, CBX1, CBX3, CCDC14, CCDC149, CCDC40, CCDC50, CCDC71, CCDC71L, CCDC74A, CCDC74B, CCDC80, CCDC85C, CCL14, CCL23, CCN1, CCN2, CCNA1, CCNB1IP1, CCND2, CCNDBP1, CCNG1, CCNG2, CCNI, CCNJL, CCNY, CCSER1, CCT2, CCT4, CCT7, CCT8, CD151, CD200, CD2AP, CD36, CD55, CD82, CD93, CDC42EP3, CDC42EP5, CDC50A, CDC5L, CDCA7L, CDH2, CDK7, CDKN1C, CDR2, CERK, CERS1, CERS6, CFAP251, CFAP54, CFDP1, CH25H, CHD1L, CHMP5, CHST1, CHST15, CHST7, CHSY1, CIAO2B, CIMAP1B, CINP, CITED2, CKAP4, CLDN11, CLDN7, CLEC1A, CLEC2B, CLINT1, CLMN, CLNS1A, CLPP, CMTR2, CNN2, CNN3, CNOT2, CNTNAP3, CNTNAP3B, COG6, COL1A2, COL21A1, COL27A1, COL4A1, COL4A2, COLEC12, COMMD6, COMT, COPA, COPB1, COPG1, COX7A2L, CPA3, CPD, CPEB2, CPNE5, CPT2, CPXM1, CRABP2, CREB3L2, CREG1, CRELD1, CREM, CRIM1, CRTAP, CRYL1, CSGALNACT1, CSNK1E, CSNK2A1, CSRNP1, CSRP1, CTDSPL, CTHRC1, CTNNAL1, CTNNBIP1, CTNND1, CTSB, CTSC, CTSK, CTSO, CTSZ, CTTN, CUL4B, CUL7, CX3CL1, CXADR, CXCL1, CXCL11, CXCL8, CXCR4, CXorf38, CYP26C1, CYP27A1, CYRIA, CYTH2, DACH1, DAD1, DAPK2, DAPK3, DARS1, DCBLD1, DCHS1, DCTD, DDAH1, DDB1, DDR1, DDX50, DEGS1, DENND11, DENND2B, DEPP1, DGLUCY, DGUOK, DHX32, DHX40, DIAPH2, DIS3, DIXDC1, DKC1, DKK1, DKK3, DLL4, DNAAF2, DNAAF9, DNAH14, DNAJA2, DNAJB6, DNAJC6, DNMBP, DOCK9, DPCD, DPYD, DPYSL4, DRAM2, DRAP1, DTX3, DUSP6, DYNLL1, EBF4, EBNA1BP2, ECHDC2, EDEM1, EDN1, EEF1B2, EEIG2, EFEMP1, EFEMP2, EFNA1, EFNA4, EFNA5, EFNB2, EGFL7, EGLN1, EGLN3, EIF2A, EIF2AK3, EIF2B2, EIF2S2, EIF3D, EIF3E, EIF3M, EIF4A2, EIF4B, EIF4E3, EIF4EBP1, EIF4G2, EIF4H, EIF5A2, EIF6, ELL2, ELMO3, ELMOD2, ELP2, EMP2, ENC1, ENG, ENO1, ENO2, ENTREP1, EPB41, EPB41L3, EPHX4, ERCC1, ERGIC1, ERI1, ERLEC1, ERO1A, ERRFI1, ESM1, ETFA, ETNK2, ETV1, ETV4, ETV5, EVA1A, EVC2, EXOC6, EXT1, F2R, F2RL1, FABP5, FADS3, FAM107B, FAM114A1, FAM117B, FAM13A, FAM162A, FAM20C, FAM216A, FAM43A, FAM78A, FANCF, FANK1, FBL, FBLIM1, FBLN5, FBLN7, FBXL4, FBXO28, FBXO32, FBXO38, FBXO4, FCHSD1, FERMT2, FGD4, FGFR1OP2, FGFR4, FGFRL1, FGGY, FHL2, FIGNL1, FILIP1, FJX1, FKBP10, FKBP1A, FKBP7, FLNB, FLT1, FLT4, FMNL2, FNBP1L, FNDC3B, FOS, FOXJ3, FOXO1, FRMD5, FUNDC2, FUT4, FYN, FZD6, FZD8, GAB1, GAB2, GABBR2, GADD45B, GALK2, GALNT10, GALNT15, GALNT4, GALNT6, GALNT7, GAN, GATAD1, GBA2, GBE1, GBGT1, GCAT, GCN1, GDF15, GDF6, GDF7, GDI2, GEMIN8, GFER, GFPT1, GHDC, GID8, GIMAP4, GIMAP8, GJA1, GJA5, GLCE, GLIPR1, GLO1, GMFB, GMFG, GNA13, GNG11, GNG12, GNL3, GNPAT, GNS, GOLGA2, GOLGA5, GOLGA8A, GOLGA8B, GOLGA8N, GOLPH3, GPC2, GPHRB, GPI, GPIHBP1, GPKOW, GPR137B, GPR153, GPR160, GPR180, GPX1, GPX4, GPX7, GPX8, GRAMD1C, GRAP, GRAPL, GRB10, GRK5, GRPEL2, GRSF1, GSAP, GSDME, GSTM3, GTF2H2C, H1-0, H1-3, H4C5, H6PD, HAUS6, HBEGF, HCLS1, HDAC2, HDDC2, HDHD2, HEMK1, HERC1, HES1, HHEX, HHIP, HIC1, HIC2, HINT3, HIPK1, HIVEP1, HK1, HK2, HLA-A, HLTF, HLX, HMGA1, HMGB1, HMGN1, HNMT, HPSE, HSPA13, HSPA5, HSPD1, HTR1B, HYI, HYOU1, ID3, IDH2, IER3, IER3IP1, IFT43, IGFBP1, IGFBP3, IGFBP7, IKBIP, IKBKE, IL11RA, IL13RA1, IL17D, IL1RAP, IL33, IMP3, IMPA1, IMPACT, IMPDH2, INHBA, INHBB, INPP5D, INSIG2, INSR, INSYN2B, INTS10, INTS3, INTS6L, IPMK, IPO5, IPO7, IQGAP2, IRF2BP2, IRS2, ISG20, ITGA2, ITGA5, ITGAV, ITGB1, ITGB3, ITGB5, ITGBL1, ITPKC, IVNS1ABP, JCAD, JMJD6, JUN, JUNB, JUP, KANK1, KANK2, KARS1, KATNA1, KCNC4, KCNE3, KCNJ2, KCNMB4, KDELR2, KDM4B, KDM5B, KDM7A, KHDRBS1, KHDRBS3, KHNYN, KIAA0040, KIAA2013, KIT, KLF15, KLHDC8B, KLHL20, KLHL23, KLHL3, KLHL6, KPNB1, KRCC1, KRT18, KRT7, L3MBTL3, LACTB, LAMA2, LAMB1, LAMC1, LARP1B, LAYN, LDB1, LDHA, LEMD2, LEPR, LEPROTL1, LETMD1, LIMCH1, LIMK1, LIMS1, LIPG, LITAF, LMAN1, LNX2, LONRF3, LOX, LPAR2, LPCAT2, LRATD2, LRCH1, LRCH2, LRIF1, LRIG1, LRRC32, LRRC59, LRRC75A, LTAP1, LTB, LTBP1, LTN1, LXN, LY75, LYPD1, LYPLA1, LYPLA2, LYPLAL1, LYSET, LYSMD3, LZTS3, MACIR, MAFF, MAFK, MAGED1, MAGED2, MAGEH1, MAGI1, MAML3, MAN2A1, MANF, MAOA, MAP2K1, MAP3K13, MAP3K3, MAP4K4, MAPK13, MARCKS, MARVELD2, MAT2B, MCC, MCEE, MCTS1, MDFI, MDK, MECOM, MED30, MED8, MED9, MEGF6, MEGF9, MEIS1, MERTK, METTL9, MEX3A, MEX3B, MEX3C, MEX3D, MFGE8, MFHAS1, MGP, MGST2, MICAL2, MIER2, MINDY3, MIPOL1, MKRN1, MLF1, MLIP, MLLT3, MLXIP, MLYCD, MMADHC, MMD, MMP1, MMP11, MMRN1, MOAP1, MOGS, MORF4L2, MOSPD1, MOV10L1, MPHOSPH6, MPP4, MPST, MPZL1, MRAP2, MRC2, MRPL10, MRPL14, MRPL15, MRPL21, MRPL23, MRPL39, MRPL42, MRPS21, MRPS31, MSANTD3, MSANTD3-TMEFF1, MSMP, MSR1, MT1E, MT2A, MTF2, MTHFD1L, MTHFD2, MTMR12, MTMR14, MTMR4, MTUS1, MTX2, MTX3, MXI1, MYCT1, MYH10, MYH9, MYL12A, MYL12B, MYO10, MYO19, MYO1B, MYO1D, MYO1E, MYO6, MZT1, MZT2A, N4BP3, NAALADL1, NALCN, NAMPT, NARF, NAT14, NAT9, NAV1, NBAS, NBL1, NBPF12, NCBP2, NCS1, NDFIP2, NDRG1, NDUFA10, NDUFAF2, NDUFB4, NECTIN3, NEK10, NEK3, NEK6, NETO2, NFATC2, NFATC4, NFE2L3, NFIB, NGRN, NHSL1, NIFK, NINJ1, NINL, NIPSNAP1, NIPSNAP2, NLGN4Y, NMB, NME4, NMRK1, NMT2, NOG, NOL4L, NOMO2, NOTCH4, NOX4, NPEPL1, NPIPB4, NPM1, NPM3, NPR2, NRARP, NRAS, NREP, NRIP1, NRIP3, NRN1, NRP1, NSMCE1, NSUN5, NT5DC2, NTN4, NUAK1, NUDCD1, NUP58, NUS1, NXPH3, OAT, OAZ1, OCIAD2, OCLN, ODF2, OGFRL1, OPN3, OSBP, OSBPL10, OSGIN2, OSTC, OSTF1, OXSR1, P2RX4, P3H1, P3H3, P3H4, P4HA1, P4HA2, P4HA3, PACSIN3, PAICS, PAIP1, PALMD, PAM, PAPSS2, PAQR7, PARP16, PATZ1, PAWR, PBXIP1, PCDH9, PCNP, PCNX2, PCSK4, PCSK5, PDCD11, PDE2A, PDE3A, PDE4B, PDE4D, PDE6B, PDE7B, PDE8A, PDGFB, PDIA5, PDIA6, PDK1, PDK3, PDK4, PDLIM1, PDLIM2, PDLIM3, PDXK, PDZD2, PELI1, PERP, PET100, PFKFB3, PFKFB4, PFKL, PFKP, PFN2, PGAM1, PGAP4, PGF, PGK1, PGM1, PGM2L1, PGM3, PHC2, PHETA2, PHF10, PHKA1, PHKA2, PHLDB2, PHLDB3, PIGA, PIK3R1, PIM3, PJA1, PJA2, PKIA, PKIG, PLAU, PLD1, PLEKHA5, PLEKHA8, PLEKHO1, PLGRKT, PLIN2, PLOD1, PLOD2, PLS3, PLSCR1, PLSCR4, PLXDC2, PM20D2, PMM2, PNMA2, PNP, POFUT2, POFUT4, POLI, POLR1E, POLR3D, POMP, POSTN, PPARD, PPARG, PPFIA4, PPIE, PPM1K, PPM1M, PPP1CA, PPP1R16B, PPP1R26, PPP1R3B, PPP2R2D, PPP2R3A, PPP2R5A, PRDX4, PRDX6, PREP, PREX2, PRKRA, PRMT1, PRNP, PROB1, PRPS2, PRRC1, PRTFDC1, PRXL2A, PTBP1, PTBP3, PTER, PTGIS, PTK7, PTMA, PTOV1, PTPDC1, PTPN1, PTPRF, PTPRN2, PTX3, PURB, PXDC1, PYCARD, PYCR1, PYGL, QNG1, QSOX1, RAB17, RAB33B, RAB34, RAB38, RAB3B, RAB3IP, RAB8B, RABEPK, RAC3, RAI14, RALA, RALGDS, RALGPS2, RAN, RANBP17, RAP1GAP2, RAP2C, RARS1, RARS2, RASA2, RASA3, RASD1, RASSF2, RASSF4, RBMX, RBMX2, RCN2, RCN3, RELB, RELT, RFK, RFX2, RFX8, RGCC, RGL1, RGL3, RGP1, RGS10, RGS20, RGS3, RHOB, RHOBTB1, RHOJ, RHPN1, RHPN2, RILPL1, RIMKLB, RLF, RMND1, RNASE4, RND3, RNF144A, RNF144B, RNF149, RNF152, RNF169, RNF19A, RNF19B, RNF212, RNF4, RNF41, RNF8, ROR1, RORA, RPGRIP1L, RPL10, RPL10A, RPL11, RPL12, RPL15, RPL17, RPL18A, RPL21, RPL22, RPL23, RPL24, RPL26, RPL27, RPL29, RPL3, RPL32, RPL34, RPL35, RPL35A, RPL36, RPL36A, RPL37, RPL37A, RPL38, RPL39, RPL4, RPL41, RPL5, RPL7, RPL7A, RPL9, RPLP0, RPRD1A, RPS14, RPS17, RPS19BP1, RPS20, RPS23, RPS25, RPS27, RPS27L, RPS3, RPS4Y1, RPS6, RPS6KA2, RPS7, RPS8, RPS9, RRBP1, RSF1, RSL24D1, RUSF1, RXYLT1, S100A16, S1PR3, SACK1G, SAMD8, SAMTOR, SAR1A, SARAF, SAT1, SATB1, SCAMP1, SCCPDH, SCD5, SCMH1, SCYL1, SDC2, SDC3, SDCBP2, SEC13, SEC14L1, SEC22B, SEC23A, SEC24A, SEC24D, SEC31A, SEC61G, SECISBP2L, SELENOS, SELENOW, SEMA3G, SEMA6B, SENP7, SERP1, SERPINE1, SESTD1, SF3B6, SFPQ, SFXN1, SFXN4, SH3BGRL2, SH3RF3, SH3YL1, SHC2, SHF, SHISA2, SHISA3, SINHCAF, SIPA1L2, SIRPA, SIRPB2, SIVA1, SIX1, SIX4, SLC12A4, SLC15A4, SLC16A3, SLC16A5, SLC16A6, SLC17A9, SLC18B1, SLC1A1, SLC22A23, SLC25A14, SLC25A15, SLC25A20, SLC25A36, SLC25A37, SLC2A1, SLC2A10, SLC2A3, SLC30A1, SLC30A7, SLC30A9, SLC35E1, SLC35F2, SLC37A3, SLC38A1, SLC39A13, SLC39A14, SLC39A6, SLC39A7, SLC39A8, SLC43A1, SLC43A3, SLC44A5, SLC45A4, SLC46A3, SLC4A7, SLC50A1, SLC67A2, SLC6A6, SLC6A8, SLC7A2, SLC7A7, SLC9C2, SLITRK4, SMAD6, SMAD7, SMARCA1, SMARCAD1, SMARCC1, SMG6, SMIM26, SMIM3, SMO, SMOX, SMS, SMTN, SMYD2, SNAI1, SNAP23, SNCA, SNCAIP, SND1, SNRK, SNRPB, SNRPD2, SNRPE, SNX33, SNX9, SOCS3, SORD, SOS2, SOX4, SPAG4, SPHK1, SPOCD1, SPOCK1, SPOPL, SPRED1, SPRY2, SPTBN2, SPTY2D1, SRI, SRP54, SRPRA, SRPX, SRPX2, SRRM3, SRSF3, SRSF7, SRSF9, SSR2, ST3GAL4, ST3GAL6, ST6GALNAC6, ST8SIA4, STAB1, STAP2, STARD3NL, STC1, STC2, STK17A, STK32B, STX11, STX12, STX18, STX6, STYK1, STYX, SULT1C4, SUPT20H, SUPT3H, SURF4, SUSD5, SUZ12, SWI5, SYDE2, SYNGR1, SYTL2, TADA3, TAF7, TANK, TBC1D16, TBC1D4, TBC1D8B, TBL2, TCAF2, TCEA2, TCEAL7, TCF4, TDP1, TEAD2, TEX30, TFG, TFPI, TFPI2, TGFB1, TGFB1I1, TGFBRAP1, TGIF1, THBS1, TIA1, TIFA, TIMP3, TIPE1, TLE2, TLE6, TLL1, TM2D1, TMCC3, TMED2, TMED3, TMED7, TMEFF1, TMEM101, TMEM128, TMEM132A, TMEM134, TMEM158, TMEM163, TMEM165, TMEM181, TMEM184A, TMEM214, TMEM216, TMEM230, TMEM237, TMEM243, TMEM245, TMEM263, TMEM268, TMEM39A, TMEM44, TMEM45A, TMEM51, TMEM64, TMEM65, TMEM71, TMEM74B, TMEM87B, TMEM98, TMOD3, TMSB15B, TMTC4, TNFAIP8, TNFRSF10B, TNFRSF10C, TNFRSF10D, TNFRSF12A, TNFRSF14, TNFRSF21, TNFRSF4, TNFSF4, TNPO1, TNPO3, TNS3, TOMM20, TOMM70, TOP1MT, TOR1AIP2, TP53I11, TPBG, TPI1, TPM1, TPM2, TPT1, TRA2A, TRAF4, TRAF5, TRIB1, TRIB2, TRIM13, TRIM27, TRIM8, TRIQK, TRMT112, TRO, TSG101, TSHZ1, TSNAX, TSPAN12, TSPAN13, TSPAN15, TSPAN6, TSPYL2, TSPYL5, TTC21B, TTC3, TUBA1A, TUSC3, TVP23B, TVP23C, TVP23C-CDRT4, TWSG1, TXNDC5, TXNIP, TYMP, UAP1, UBA2, UBA52, UBA6, UBE2D2, UBE2E1, UBE2R2, UCK2, UFL1, UFM1, UGCG, UHMK1, UIMC1, ULBP3, UNC5B, UNC5C, UNC93B1, UNG, UQCRB, UQCRH, URB1, URI1, USE1, USO1, USP31, USP46, VAPB, VASH1, VDAC1, VDAC2, VEGFA, VEGFC, VGLL3, VKORC1L1, VLDLR, VOPP1, VPS25, VPS26C, VPS72, VWA1, WASF2, WASF3, WDR1, WDR27, WWTR1, XBP1, XPNPEP1, XRRA1, XTBD1, YBX3, YIF1A, YIPF1, YIPF2, YIPF3, YIPF5, YOD1, YPEL2, YPEL3, YPEL5, ZBTB10, ZBTB18, ZBTB33, ZBTB34, ZBTB37, ZBTB42, ZC3H7B, ZC3HAV1L, ZCCHC7, ZDBF2, ZDHHC21, ZDHHC23, ZDHHC4, ZDHHC9, ZFP3, ZFP62, ZFP64, ZHX2, ZKSCAN2, ZMYM2, ZNF117, ZNF121, ZNF146, ZNF160, ZNF217, ZNF22, ZNF24, ZNF267, ZNF275, ZNF292, ZNF34, ZNF395, ZNF397, ZNF460, ZNF469, ZNF48, ZNF526, ZNF528, ZNF532, ZNF550, ZNF558, ZNF621, ZNF626, ZNF667, ZNF670, ZNF69, ZNF70, ZNF704, ZNF708, ZNF792, ZNF805, ZNF83, ZPR1, ZSCAN12, ZSCAN9, ZSWIM3, ZSWIM4, ZSWIM6
Column: elife-25217-fig1-data1.xlsx-up_in_AS_flow-gene
Caption: biological pathways (Subramanian et al., 2005). The DEGs are available at the publisher’s website (**Figure 1—source data 1**)  Differentially expressed genes after UF or DF and RNAseq.HAECs were treated with either UF or DF for 24 hr prior to cell lysis and total RNA sequencing.DOI: http://dx.doi.org/10.7554/eLife.25217.004

Genes (1908): A2M, AAGAB, AARS1, ABCA3, ABCA7, ABCB1, ABCB6, ABCC1, ABCC4, ABCC5, ABCF1, ABHD11, ABHD16A, ABHD16B, ABHD17B, ABHD4, ABHD6, ABI3, ABR, ACAA1, ACACA, ACAP3, ACAT1, ACCS, ACKR4, ACLY, ACOT2, ACOT7, ACP5, ACSL5, ACTN1, ACTR2, ADAM15, ADAM17, ADAM19, ADAMTS1, ADAMTS4, ADAMTS6, ADAMTS7, ADAMTSL1, ADAR, ADARB1, ADCY4, ADCY9, ADD1, ADGRA2, ADGRG1, ADI1, ADISSP, ADPRH, ADRB2, AFAP1L2, AFDN, AFF1, AFG2A, AFTPH, AGPAT2, AGPAT4, AGRN, AHCYL2, AHNAK, AHNAK2, AHRR, AIDA, AIF1L, AKAP1, AKAP13, AKR1B1, AKR1C3, ALAS1, ALCAM, ALDH1A2, ALDH3A1, ALDH3A2, ALDH4A1, ALG6, ALS2CL, AMD1, AMDHD2, AMIGO2, AMOTL1, ANAPC2, ANKH, ANKRD28, ANKRD33B, ANKRD55, ANKS1A, ANLN, ANO5, ANPEP, ANXA1, ANXA11, ANXA2, ANXA4, ANXA5, ANXA7, AOPEP, AP1M1, AP1S2, AP2A1, AP3M2, AP5S1, AP5Z1, APOE, APOL1, APOL2, APOL3, APOL6, APRT, AQP1, AQP3, AQP5, AQP7, ARFGEF2, ARFRP1, ARHGAP17, ARHGAP20, ARHGAP23, ARHGAP27, ARHGAP31, ARHGAP6, ARHGDIA, ARHGEF15, ARHGEF2, ARHGEF3, ARID1A, ARID5A, ARID5B, ARL15, ARL4A, ARL4D, ARL6IP5, ARMC6, ARPC1B, ARRB2, ARRDC1, ASAH1, ASAP3, ASB6, ASCC1, ASPM, ASS1, ASXL2, ATAD2, ATG16L2, ATG2A, ATG4A, ATG9A, ATG9B, ATN1, ATOSB, ATP11C, ATP13A1, ATP13A2, ATP1A1, ATP1B3, ATP2B4, ATP5IF1, ATP6AP1, ATP6V0C, ATP6V0D1, ATP6V0E2, ATP6V1H, ATP8B1, ATP8B2, ATP9B, ATPSCKMT, AURKB, AVPI1, B3GALNT2, B3GNT8, B4GALT1, B4GALT5, BACE1, BAHCC1, BAK1, BATF2, BAZ2A, BBC3, BCAM, BCAR3, BCAS3, BCAT1, BCL2L1, BCL2L12, BCL3, BCL9L, BFSP1, BGN, BHMT2, BIN1, BLOC1S2, BLTP2, BLTP3A, BLVRA, BMAL2, BMERB1, BMF, BMPER, BORCS6, BRAT1, BRI3, BRICD5, BRMS1, BRPF1, BSG, BST2, BTG2, BTN3A3, BUB1B, C18orf54, C19orf33, C1QTNF6, C1orf115, C1orf159, C1orf198, C1orf216, C21orf58, C2CD5, C5orf24, C8orf33, CA8, CADPS2, CALCRL, CALHM2, CALHM5, CALML4, CAMK1, CAMKK1, CAMKK2, CAMTA2, CAPN1, CAPN11, CAPN15, CAPN2, CAPNS1, CAPRIN2, CARD10, CARD6, CARHSP1, CARMIL1, CASK, CASKIN2, CASP10, CASP7, CASTOR1, CAT, CAV1, CAVIN1, CAVIN3, CBR1, CBR3, CBX2, CBX6, CC2D1A, CCDC124, CCDC134, CCDC6, CCDC69, CCDC85A, CCDC85B, CCDC88C, CCDC9B, CCM2, CCM2L, CCNA2, CCNB1, CCND1, CCND3, CCNF, CCPG1, CCRL2, CD276, CD320, CD34, CD40, CD47, CD52, CD58, CD59, CD79B, CD81, CD9, CDA, CDC20, CDC25B, CDC42EP2, CDC42EP4, CDC7, CDCA2, CDCA3, CDCA5, CDCA8, CDH11, CDH24, CDK1, CDK2AP2, CDK9, CDKN1A, CDKN2C, CDKN2D, CDR2L, CDT1, CDV3, CELF2, CEMIP2, CEMP1, CENPB, CENPF, CENPI, CEP128, CEP170B, CEP19, CEP55, CEP85, CFH, CFLAR, CFP, CGNL1, CHCHD6, CHN1, CHRM3, CHST11, CHST12, CHST2, CHST3, CIC, CITED4, CKAP2, CKAP2L, CKS1B, CLCN7, CLDN15, CLDN5, CLEC14A, CLIC2, CLN3, CLPTM1, CLTA, CLTB, CLU, CMKLR1, CNDP2, CNIH3, CNOT12, CNOT3, CNST, COBLL1, COL17A1, COL6A1, COL8A1, COLGALT1, COMMD4, COPS8, COQ8A, CORO1C, CORO6, COTL1, COX14, CPAMD8, CPNE2, CPNE8, CPPED1, CPTP, CRACDL, CRBN, CRIP2, CRISPLD1, CRK, CROT, CRY2, CSF1, CSF2RB, CSRP2, CST3, CSTB, CTBP1, CTCF, CTDP1, CTNS, CTSA, CTSD, CTSH, CTSL, CTTNBP2NL, CUEDC1, CXCL2, CXXC5, CYB561D1, CYB5B, CYB5R3, CYBRD1, CYFIP1, CYP1A1, CYP1B1, CYP2U1, CYP4X1, CYP51A1, CYRIB, CYYR1, DAB2IP, DAG1, DAP, DAPK1, DARS2, DCUN1D2, DDIT4, DDRGK1, DDX24, DDX39A, DDX3X, DENND4B, DENND5A, DGCR6L, DGKA, DGKZ, DHCR24, DHCR7, DHH, DHX35, DHX9, DIAPH1, DIPK1B, DIPK2B, DKK2, DLGAP5, DMD, DMTN, DNAAF5, DNAI4, DNAJA1, DNAJB1, DNAJB4, DNAJC8, DNASE1L1, DNM3, DOCK11, DOCK6, DOK5, DOP1B, DPEP1, DPF3, DPP9, DRAM1, DSTN, DSTYK, DTX3L, DTX4, DTYMK, DUSP1, DUSP14, DUSP18, DUSP19, DUSP23, DUSP3, DUSP5, DUSP7, DVL2, DYNC1H1, DYNC1I1, E2F1, E2F7, EBP, EBPL, ECE1, ECM1, ECSCR, ECT2, EDEM2, EDIL3, EEA1, EFCAB14, EFHD2, EFNB1, EGLN2, EHBP1L1, EHD1, EHD2, EHD4, EID2, EID2B, EIF2AK4, EIF4A3, EIF4E, EIF4EBP2, ELF1, ELFN1, ELK1, ELK3, ELMO1, ELMO2, ELN, ELOF1, ELOVL1, ELOVL6, ELP4, EMCN, EMP1, EMP3, ENAH, ENDOD1, ENPP4, ENSA, ENTPD1, ENTREP3, EPAS1, EPHA2, EPHA4, EPHB4, EPHX1, EPN1, ERAP2, ERG28, ESAM, ESS2, ESYT1, ESYT2, ETS1, ETS2, EVA1B, EVA1C, EXOC3L1, EXOC6B, EXOSC8, EZH1, EZR, F2RL3, FAABTP, FADS1, FADS2, FAHD1, FAM107A, FAM110D, FAM124A, FAM167B, FAM171B, FAM174C, FAM222B, FAM234A, FAM53B, FAM76A, FARS2, FASN, FAT4, FAXDC2, FBN1, FBXL15, FBXL18, FBXL5, FBXL7, FBXO3, FBXO31, FCHO2, FCN3, FCSK, FDFT1, FDPS, FDXR, FEM1C, FERMT3, FES, FGD5, FGF2, FGR, FHIP1B, FIGNL2, FILIP1L, FITM2, FKBP15, FKBP1B, FKBP5, FLAD1, FLI1, FLII, FLNC, FLOT1, FLRT2, FLYWCH1, FMNL3, FN1, FNBP1, FNDC4, FNIP2, FOXJ2, FOXM1, FOXO3, FOXP1, FPGS, FRMD4B, FRMD8, FSCN1, FTH1, FTL, FUCA1, FURIN, FUT1, FXYD2, FXYD5, G3BP1, G6PC3, G6PD, GABPA, GADD45A, GADD45G, GADD45GIP1, GAK, GAS2L1, GAS6, GATA2, GATA6, GATAD2A, GATAD2B, GBA1, GBP1, GBP3, GCH1, GCHFR, GCKR, GCLC, GCLM, GCNA, GCNT2, GDAP1, GDF3, GET3, GFOD1, GFOD2, GFUS, GGT5, GGTA1, GIMAP1, GIMAP6, GIMAP7, GINS3, GIPC1, GIT1, GJA4, GJD3, GLDC, GLIPR2, GLIS2, GLIS3, GLMP, GLRX, GLRX2, GLT8D2, GLUD1, GMEB2, GMPR, GNA14, GNAI2, GNB2, GNE, GNG5, GNL1, GOLM1, GOT1, GOT2, GPAT4, GPC1, GPD1L, GPER1, GPHN, GPNMB, GPR137C, GPR162, GPR17, GPR68, GPRC5A, GPSM2, GPX3, GRB14, GRN, GSDMC, GSE1, GSN, GSR, GTF2I, GTSE1, GUK1, GULP1, H1-10, H1-5, H2AC11, H2AC12, H2AC13, H2AC16, H2AC17, H2AC20, H2AC4, H2AC6, H2AC7, H2AJ, H2AX, H2AZ1, H2BC11, H2BC12, H2BC12L, H2BC14, H2BC17, H2BC18, H2BC9, H3C10, H3C11, H3C12, H3C13, H3C2, H3C4, H3C7, H3C8, H4C11, H4C2, H4C8, HABP4, HACD2, HACL1, HAND2, HAPLN3, HARS1, HAT1, HCFC1, HCFC1R1, HCFC2, HDAC1, HDAC5, HEBP1, HECW2, HEG1, HELZ2, HERC6, HEXIM1, HEY2, HGF, HIBCH, HID1, HIF3A, HIP1, HIPK2, HIPK3, HLA-E, HMCES, HMGCR, HMGXB3, HMOX1, HNRNPL, HOXA2, HPCAL1, HPS1, HRCT1, HS3ST1, HS6ST1, HSP90AA1, HSPA12B, HSPA1A, HSPA1B, HSPA2, HSPA4L, HSPB1, HSPB8, HSPBP1, HSPG2, HSPH1, HTRA1, HTRA3, HYAL1, HYAL2, HYAL3, HYCC1, ICAM1, ICAM2, ICMT, ID1, IDE, IDH1, IDI1, IER2, IER5, IFFO1, IFFO2, IFI16, IFI27, IFI27L2, IFI30, IFI35, IFI44, IFI44L, IFI6, IFIH1, IFIT1, IFIT2, IFIT3, IFIT5, IFITM2, IFITM3, IFNAR1, IFT57, IGFBP4, IGFBP6, IKBKB, IL15, IL18R1, IL1R1, IL32, IL6ST, ILRUN, INF2, INKA1, INKA2, INPP1, INPP5A, INPP5E, INPP5K, INSIG1, INTS1, IPO13, IQGAP1, IQGAP3, IRAK3, IRF1, IRF2BP1, IRF2BPL, IRF7, IRF9, ISG15, ITGA10, ITGA3, ITGA6, ITGA9, ITGB4, ITM2A, ITPK1, ITPKB, ITPR2, ITPR3, ITPRID2, ITPRIP, ITPRIPL2, JAG1, JAG2, JAK2, JDP2, JRK, JUND, KAT2B, KCNK6, KCNN4, KCTD12, KCTD9, KDM3B, KDM6A, KDR, KEAP1, KHK, KIAA0513, KIAA0930, KIAA1671, KIF11, KIF14, KIF19, KIF1C, KIF23, KIF26A, KIFC1, KIFC3, KITLG, KLC1, KLF10, KLF11, KLF13, KLF2, KLF3, KLF4, KLF8, KLF9, KLHDC9, KLHL13, KLHL5, KNSTRN, KPNA2, KPNA3, KRAS, KRI1, L3MBTL2, LACC1, LAMA5, LAMB3, LAMP1, LAP3, LARGE1, LARP6, LCN6, LDLR, LDLRAP1, LDOC1, LETM1, LFNG, LGALS3, LGALS9, LGALSL, LGR4, LIG4, LIMA1, LIMK2, LIMS2, LLGL1, LLGL2, LMCD1, LMF2, LMNA, LMNB2, LMO2, LMO7, LPCAT3, LPCAT4, LRFN3, LRFN4, LRP10, LRP11, LRP8, LRRC14, LRRC45, LRRC8A, LRRC8C, LRRFIP1, LSM4, LSS, LTA4H, LTBR, LTC4S, LURAP1L, LUZP1, LY6E, LY6G5C, LYAR, LYL1, LYN, LYPD5, LYST, LYVE1, LZTS2, MAEA, MALL, MAMDC2, MAML1, MAMLD1, MAN1A1, MAN1C1, MAN2A2, MANSC1, MAP1B, MAP1LC3B, MAP2, MAP3K11, MAP3K5, MAP4K2, MAPK11, MAPK14, MAPKBP1, MARCKSL1, MARK2, MARVELD1, MBD3, MBOAT1, MCL1, MCM2, MCM4, ME1, MED16, MED27, MEF2A, MEF2D, MEI1, MEIS2, MESD, MFSD1, MFSD11, MGAT1, MGAT4A, MGST1, MID1IP1, MID2, MIF4GD, MIMS2, MINDY1, MKI67, MKNK2, MLKL, MLST8, MLX, MMP14, MMP15, MMP24, MMRN2, MN1, MOB2, MOCS2, MOV10, MPC1, MPP3, MPZL2, MRAS, MRFAP1, MROH1, MRPL20, MRPL34, MRPL4, MRPL41, MRPL9, MRPS6, MSMO1, MSN, MT-CO1, MT-CO2, MT-CO3, MT-CYB, MT-ND3, MTCL2, MTERF2, MTFR2, MTLN, MTM1, MTMR11, MTMR2, MTOR, MVB12A, MVD, MVK, MVP, MX1, MXD4, MXRA7, MYBL2, MYCN, MYD88, MYL6, MYO18A, MYO5C, MYOM3, MYORG, MYZAP, NAA10, NACC1, NACC2, NADK, NAGA, NAGPA, NALF1, NAPA, NAPRT, NAXE, NBEAL2, NCAPH, NCEH1, NCKAP1, NCKAP5L, NCLN, NCOA3, NCR3LG1, NDC80, NDE1, NDFIP1, NDOR1, NDRG4, NDST1, NDUFA12, NDUFA8, NDUFAF8, NDUFB7, NDUFS7, NDUFS8, NECTIN1, NECTIN2, NEDD9, NEK1, NEK2, NELFB, NEMP1, NET1, NEU1, NFAT5, NFATC1, NFATC3, NFE2L2, NFKBIA, NFYB, NFYC, NHERF1, NHERF2, NHSL2, NHSL3, NIBAN1, NIBAN2, NICOL1, NID1, NID2, NINJ2, NIPAL3, NLRC5, NLRP1, NME3, NMI, NOP10, NOS3, NOSTRIN, NOTCH1, NOVA2, NPC1, NPDC1, NPR1, NPTN, NQO1, NQO2, NR2F2, NR3C1, NRGN, NRM, NRP2, NRROS, NSDHL, NSF, NSFL1C, NSMF, NT5E, NTAN1, NTHL1, NUCB1, NUCKS1, NUDT6, NUDT8, NUP160, NUP93, NXF1, NXPE3, OAF, OAS1, OAS2, OAS3, ODC1, OGDH, OGFR, OGT, ORAI1, OSBP2, OSBPL11, OSBPL7, P2RY2, PABPC1, PACS2, PAF1, PAK1IP1, PAK4, PALD1, PALLD, PALM, PALM2AKAP2, PANK2, PANK4, PAPSS1, PARD6A, PARP1, PARP10, PARP12, PARP14, PARP9, PARPBP, PATL1, PAX8, PBX1, PCDH1, PCDH7, PCDHGA10, PCDHGA12, PCDHGB7, PCDHGC3, PCGF2, PCGF5, PCNA, PCNT, PCNX3, PCYT1A, PDE12, PDIK1L, PDLIM7, PDS5B, PEDS1, PEF1, PEPD, PER1, PEX26, PEX39, PGAP6, PGD, PGM2, PGP, PHACTR4, PHETA1, PHF19, PHLDA1, PHLDA2, PHLDA3, PHLPP1, PHOSPHO1, PI16, PI4KB, PIAS3, PIF1, PIGM, PIGQ, PIGZ, PIK3C2A, PIK3C2B, PIK3R3, PIP4K2A, PIP5K1C, PIR, PITPNA, PKD1, PKD1L1, PKM, PKMYT1, PKN3, PLA2G4A, PLAAT4, PLAC9, PLAT, PLBD2, PLCB1, PLCB3, PLCB4, PLCD1, PLCD3, PLCD4, PLCG2, PLCL2, PLEC, PLEK2, PLEKHA6, PLEKHB2, PLEKHF1, PLEKHG1, PLEKHG5, PLEKHH3, PLEKHM1, PLEKHM2, PLEKHM3, PLEKHO2, PLK1, PLK2, PLK3, PLLP, PLOD3, PLPP1, PLPP3, PLPPR2, PLVAP, PLXNA4, PLXND1, PML, PMP22, PNPLA6, PNPO, POC1A, PODXL, POGLUT1, POGLUT2, POLD3, POLR2A, POLR2E, POLR2L, POLR3B, POMGNT2, POP5, POR, PORCN, POU4F1, PPCDC, PPDPF, PPFIBP1, PPFIBP2, PPIC, PPM1D, PPM1F, PPM1H, PPP1R14A, PPP1R9B, PPP5C, PPT1, PPT2, PRAG1, PRC1, PRDX1, PREX1, PRICKLE1, PRICKLE4, PRKACA, PRKD2, PRMT2IP, PROCR, PRODH, PRORP, PROS1, PRR14, PRR29, PRR5, PRR5L, PRXL2C, PSAT1, PSMA3, PSMA6, PSMB2, PSMB3, PSMB9, PSMD11, PTBP2, PTGER4, PTGES3, PTGFRN, PTGR1, PTMS, PTP4A3, PTPRA, PTPRG, PTPRJ, PTPRM, PTPRR, PTTG1IP, PWWP2B, PXK, PYGB, QTRT2, R3HCC1, RAB11A, RAB11FIP5, RAB29, RAB3IL1, RAB5B, RAB5IF, RAB7A, RABIF, RACGAP1, RAD21, RALGAPA2, RALGAPB, RAMP2, RAP1A, RAP1B, RAPGEF4, RAPGEF5, RAPH1, RARG, RASGRP3, RASIP1, RASSF1, RASSF3, RASSF9, RAVER1, RBBP8, RBM14, RBM42, RBPMS, RCAN1, RCAN3, RCBTB1, RDX, RECK, REEP3, REL, RELCH, RESF1, RETREG2, RFC2, RFC3, RFX1, RGS4, RHBDD2, RHBDF1, RHEB, RHOA, RHOC, RHOG, RIGI, RILP, RILPL2, RIN1, RIN2, RIOX1, RIPOR1, RITA1, RMI2, RNASE1, RNF115, RNF122, RNF125, RNF126, RNF13, RNF213, RNF26, RNF34, RNPEP, RNPEPL1, ROBO1, ROGDI, RP2, RPAP3, RPLP1, RPP25, RPS16, RPS6KA4, RPS6KL1, RPTOR, RPUSD1, RRAGC, RRAS, RRM2, RRP36, RRS1, RSU1, RTL8B, RTL8C, RUNDC3B, RUNX1T1, RUSC1, RUSC2, RXRA, S100A10, S100A11, S100A2, S100A3, S100A4, S100A6, S1PR1, S1PR4, SACK1D, SAE1, SAMD9, SAMD9L, SAMHD1, SAPCD2, SAXO6, SBDS, SCAMP2, SCAMP3, SCAMP4, SCAND1, SCARA3, SCD, SCFD2, SCN1B, SCN8A, SCPEP1, SCRN1, SDC1, SDCBP, SEC11C, SEL1L3, SELENOM, SELENON, SELENOO, SEMA3F, SEMA4C, SEPHS1, SEPHS2, SERPINB1, SERPINE2, SESN1, SESN2, SESN3, SETBP1, SETD1A, SETD1B, SETD6, SETDB2, SF3B4, SFR1, SGK1, SGMS1, SGSH, SH2D3C, SH3BGRL3, SH3BP2, SH3KBP1, SH3TC2, SHANK3, SHCBP1, SHE, SHISA5, SHKBP1, SHROOM1, SHROOM3, SIGIRR, SIGMAR1, SIN3B, SIPA1, SIRT6, SKA1, SLC12A2, SLC12A7, SLC16A1, SLC16A13, SLC16A2, SLC20A1, SLC22A4, SLC25A1, SLC25A13, SLC25A19, SLC25A28, SLC26A11, SLC26A4, SLC27A4, SLC29A1, SLC29A3, SLC2A6, SLC30A4, SLC33A2, SLC35A1, SLC35A4, SLC35C1, SLC35E4, SLC35F6, SLC38A7, SLC39A3, SLC3A2, SLC40A1, SLC44A2, SLC47A1, SLC48A1, SLC49A4, SLC5A3, SLC61A1, SLC71A2, SLC75A1, SLC7A6, SLC8B1, SLC9A8, SLC9A9, SLCO2A1, SLCO3A1, SLCO4A1, SLK, SMAD1, SMAD9, SMAGP, SMARCE1, SMC2, SMIM30, SMPD1, SNAPC5, SNCG, SNTA1, SNTB2, SNX16, SNX18, SNX21, SOAT1, SOCS2, SOD1, SORBS2, SORBS3, SORT1, SOX13, SOX17, SP1, SP110, SPAAR, SPACA6, SPAG9, SPATA2, SPATA20, SPIN2B, SPIN4, SPNS1, SPNS2, SPRYD4, SPSB1, SPTAN1, SPTBN1, SQLE, SREBF1, SREBF2, SRGN, SRP14, SRSF10, SRSF8, SRXN1, SS18, SSBP4, SSH1, SSH2, SSX2IP, ST3GAL2, ST6GALNAC1, ST6GALNAC3, ST6GALNAC4, ST8SIA6, STARD4, STARD7, STARD8, STAT3, STAT6, STEAP1B, STIL, STIM2, STING1, STMN1, STMN3, STN1, STOM, STPG1, STRIP2, STRN, STS, STXBP1, SUCLA2, SUFU, SULF1, SULF2, SULT1A1, SULT1B1, SULT1E1, SUMO1, SUMO3, SUN1, SV2A, SWSAP1, SYBU, SYNC, SYNE1, SYNE2, SYNE3, SYNJ2, SYNM, SYNPO, SYPL1, SYT11, SZRD1, TACC1, TACC2, TACC3, TACSTD2, TAF1C, TAF4, TAGLN2, TAMALIN, TANC1, TANC2, TAOK2, TAOK3, TAP1, TAPBP, TBC1D1, TBC1D10A, TBC1D13, TBC1D2, TBC1D20, TBCB, TBP, TBXA2R, TCEAL1, TCF19, TCF7L2, TCIM, TCIRG1, TCN2, TCTN3, TDRD7, TDRKH, TEAD4, TECPR1, TECR, TEDC1, TEK, TEPSIN, TEX264, TFE3, TFEB, TGFBR3, TGM2, THAP8, THBD, THEM6, THRA, THSD1, TIGAR, TIMELESS, TIMP1, TIMP2, TINAGL1, TIPARP, TIPE3, TK1, TKT, TLE1, TLNRD1, TLR3, TLR4, TLX1, TM4SF1, TM4SF18, TMBIM1, TMEM106C, TMEM109, TMEM115, TMEM116, TMEM123, TMEM126B, TMEM127, TMEM140, TMEM143, TMEM160, TMEM161A, TMEM171, TMEM184B, TMEM208, TMEM218, TMEM250, TMEM273, TMEM38A, TMEM38B, TMEM94, TMPO, TMT1A, TMTC1, TMTC3, TMX4, TNFAIP1, TNFAIP2, TNFRSF1A, TNFRSF1B, TNFSF10, TNK2, TNS2, TNXB, TOB1, TOB2, TOM1L2, TONSL, TOP2A, TOR3A, TOR4A, TP53I3, TP53INP1, TPCN1, TPD52L1, TPGS1, TPP2, TPST2, TPX2, TRAFD1, TRAK1, TRAM2, TRAPPC9, TREX1, TRIM16, TRIM2, TRIM22, TRIM25, TRIM26, TRIM3, TRIM47, TRIM56, TRIM65, TRIM7, TRIOBP, TRMT61A, TRNP1, TROAP, TRPV2, TSC2, TSC22D1, TSC22D3, TSEN54, TSHZ3, TSPAN14, TSPAN18, TSPAN5, TSPAN7, TSPO, TSPYL4, TTC19, TTC27, TTC28, TTC7A, TTYH3, TUBA4A, TUBB4B, TUBG2, TUBGCP5, TUBGCP6, TWIST2, TYMS, TYRO3, TYSND1, TYW2, UAP1L1, UBAC1, UBE2C, UBE2F, UBE2J1, UBE2J2, UBE2L3, UBE2L6, UBN1, UBR2, UBR4, UBXN11, UCHL1, UFD1, UHRF1, UHRF2, ULK1, UNC119B, UNC13D, UNKL, UPP1, USF1, USF2, USP1, USP21, USP32, VAC14, VAMP1, VANGL1, VAT1, VDAC3, VGLL4, VIPR1, VPS13D, VPS26A, VPS29, VPS37B, VPS50, VSIR, VTI1A, VWCE, WARS1, WASHC2C, WASHC5, WBP1L, WBP2, WDHD1, WDR26, WDR91, WDSUB1, WIZ, WNK1, WNT9A, WWP2, XPR1, YAP1, YARS1, YIF1B, YWHAH, ZBTB2, ZBTB40, ZBTB46, ZBTB49, ZBTB7A, ZBTB7B, ZC3H12C, ZC3H3, ZC3HC1, ZCCHC14, ZCCHC24, ZDHHC17, ZDHHC20, ZDHHC8, ZEB1, ZEB2, ZFAND2B, ZFAT, ZFP36L1, ZFP36L2, ZFTA, ZFYVE26, ZFYVE28, ZMIZ1, ZMIZ2, ZMPSTE24, ZNF185, ZNF205, ZNF219, ZNF276, ZNF318, ZNF319, ZNF326, ZNF358, ZNF362, ZNF366, ZNF367, ZNF407, ZNF423, ZNF436, ZNF438, ZNF467, ZNF503, ZNF589, ZNF598, ZNF608, ZNF689, ZNF697, ZNF706, ZNF747, ZNFX1, ZNHIT2, ZNRF1, ZNRF2, ZSCAN31, ZWINT
Column: elife-25217-fig1-data1.xlsx-up_in_AP_flow-gene

Genes (10): EPAS1, ESR1, HIF1A, KLF2, MYC, NKX2-3, PPARG, SMARCA4, SP1, TP53
Column: elife-25217-fig2-data1.xlsx-Upstream_Analyses_Flow_Seq-Unnamed_0
Caption: (Figure 2A, IPA network genes for top 10 predicted upstream regulators are provided in **Figure 2—source data 1**)  Target genes in RNAseq dataset of predicted transcription factors for HAECs treated with UF and DF, by IPA.Differentially expressed genes from the UF/DF RNAseq data set were used. The Upstream Regulator is the predicted molecule or transcription factor which regulates the target molecules. The Predicted Activation State is the direction in which the Upstream Regulator is expressed under UF. The activation z-score statistic is a weighted sum of activating and inhibiting interactions on a given gene set. The overlap p‐value measures whether there is a statistically significant overlap between the dataset genes and the curated genes that are regulated by the Upstream Regulator. It is calculated using Fisher’s Exact Test.DOI: http://dx.doi.org/10.7554/eLife.25217.015

Paper: PMC5495571 (part 1 of 2)
